Paper: PMC11919277
Gene lists read by software from the paper's tables and supplementary files (Rummagene). Names were converted to human gene symbols, whatever the organism studied; row order is not kept.

Column: pgen.1011598.s019.docx-0-Gene_a; pgen.1011598.s024.docx-0-Gene; pgen.1011598.s026.docx-0-Gene
Genes (8): BMAL1 CLOCK CRY1 CRY2 NPAS2 PER1 PER2 PER3

Column: pgen.1011598.s020.docx-0-Genes
Genes (6): CLOCK CRY1 NPAS2 PER1 PER2 PER3

Column: pgen.1011598.s021.docx-0-Gene
Genes (6): CLOCK CRY2 NPAS2 PER1 PER2 PER3

Column: pgen.1011598.s027.docx-0-Gene
Genes (7): BMAL1 CLOCK CRY2 NPAS2 PER1 PER2 PER3
